Paper: PMC6449245 (part 1 of 2)
Gene lists read by software from the paper's tables and supplementary files (Rummagene). Names were converted to human gene symbols, whatever the organism studied; row order is not kept.

Column: TCA-10-715-s010.xlsx-sheet1-Table_S8_The_results_of_protein-protein_interactions_pairs
Caption: 130 upregulated DEGs and 296 downregulated DEGs containing 426 nodes and 2404 edges (Table **S8**)  Table S8. The results of protein‐protein interaction pairs  Click here for additional data file
Genes (345): LPL, ZEB2, MYC, ECM1, EZH2, PRELP, JUNB, GALNT7, SMAD6, EDNRB, ADRB2, BIRC5, CCL21, BUB1B, LAMP3, ST6GALNAC3, TTN, ST6GALNAC5, RECK, CDC20, CH25H, SERPIND1, PAICS, ECT2, DEFA1, SLIT2, GATA6, COL4A3, AGTR2, SSTR1, HMGA2, AKT3, GFPT1, GBP1, WFDC2, ANXA1, AMY1A, PPARGC1A, CCL23, SLCO2A1, KLF6, AMY2B, CLU, GMFG, ACE, PLA2G1B, GRK5, CADM1, SOX17, CDH1, PPP1R16B, LEPR, SORD, PBK, SLIT3, ICAM1, FPR2, CAT, EGF, SOCS2, ID1, KLF9, SHANK3, CXCR2, TYMS, EGFR, SPINK5, LRRK2, LRRC32, PLCE1, LRRC15, FOXM1, FYN, ABCA3, NR4A1, ENO1, AGER, RGS2, UBE2C, SFTPD, SRGN, NPR3, CPA3, XDH, SORBS1, NOS1, NT5E, EGR1, ADM, ABCA4, NLN, NR4A2, AQP1, GPIHBP1, PLCL1, PKIB, EMP2, MELK, SLC2A1, SCD5, ITLN1, SFRP2, AQP4, MMP9, C7, CDKN1C, CIT, FPR1, PPARG, FGR, ERG, BMPER, ACACB, HSD17B6, SH2D3C, FAS, TLR4, NELL1, KCNN4, TFF1, PTTG1, VAPA, ALDH1A1, PRKCH, CSF2RB, GPC3, BMP2, SGPP2, CHEK1, CA2, THY1, FCN1, CCNB1, GALNT3, BUB1, SAMD4A, SFN, IRF1, PTGS2, FOSB, LDLR, RDX, PAQR5, GDF15, RBMS3, TNFAIP3, SNX1, ROR1, GALNT6, CD36, CXCL5, FKBP1B, GREM1, FGF7, TTK, ARSL, CALCRL, IQGAP3, NR4A3, DERL3, IGFBP3, KL, AKR1B10, PLCB4, SLPI, TK1, PDIK1L, GCNT3, BMP5, IL6, PPARGC1B, FRY, S100A8, SPTBN1, AMY1C, NEDD4L, BTG2, ADRA1A, FAXDC2, CCNA2, PDE4B, KANK2, OSR1, CCN1, SOX7, SIK2, GATA2, GLB1L3, NLRC4, QKI, SLC2A14, MME, SFTPA1, RGCC, ARRB1, PTGER4, FGFR4, FGF2, TGFBR2, PIP5K1B, SPINK1, NEK2, EIF4E3, MAOB, SLC2A5, TNFRSF10D, IL1R2, MAD2L1, CES1, SOX2, AK4, IL1B, SNRK, VCAN, PID1, DEFA3, NPY1R, C1GALT1, TLR8, CDKN2B, KLF4, PGAP1, SLC22A4, CDKN3, FRK, HS6ST2, FOS, MKI67, SDC1, RAP1A, WASF3, PDE3B, ARHGAP6, PRKCB, GHR, SOX9, CAV1, PRDX4, FUT3, CD99, TESC, HMMR, MASP1, TIE1, NPR1, SIK1, FUT8, CXCL2, EIF1, FUT2, EDN1, GLIPR2, CDKN2A, KIF14, GPR65, PDE5A, ACVRL1, AURKA, BMPR2, RRM2, GNG2, THBD, S1PR1, CFB, RARRES2, CDK1, CX3CR1, PTGDS, ADAMTS12, AGTR1, KLF2, DLC1, ABCA9, CCNE2, ABCA6, TEK, P2RY1, ABCB1, TRPC6, CCN2, ABCA8, MAP3K8, PPP1R14A, MUC20, CCL14, ATF3, ZFP36, ALOX5, TPX2, S100A9, BMP6, PDPN, SMAD9, CXCL12, SERPINA3, ETS1, FBLN1, C5AR1, HEY1, PROK2, ADAMTS1, SFTPB, CCL2, OGN, JUND, ANGPT1, GMDS, ARHGEF4, ATP1A2, PROS1, IRAK3, FZD4, IL33, KDR, RORA, GLB1L2, PPBP, TIMP3, PAK6, LATS2, F2RL1, AMY2A, GPR37, EFEMP1, SELP, NTRK2, ABLIM1, AREG, PPM1F, PRKCE, HKDC1, PGM2L1, SERPING1, SELE, NDRG2, ALOX5AP, CXCL3, ITGA1, MUC5B, SLC6A4, SHC3, SNCA, PDE2A, NDRG4, CCL4

Column: TCA-10-715-s010.xlsx-sheet1-Unnamed_1
Caption: 130 upregulated DEGs and 296 downregulated DEGs containing 426 nodes and 2404 edges (Table **S8**)  Table S8. The results of protein‐protein interaction pairs  Click here for additional data file
Genes (328): HMGA2, ENC1, HPGD, ABLIM1, PPBP, GPR65, PKIG, EGF, PPM1F, SSTR1, SIK2, ADRB2, NPR3, TYMS, ADM, BLTP3A, ACVRL1, CDC6, JUNB, AK4, OGN, AKR1B10, LPL, RAP1A, ALOX5, SLC2A3, TPX2, IGF2BP3, FOXM1, TLR4, P2RY1, MAD2L1, SIK1, GBP1, CCL4, TRPC6, CST4, KCNJ8, RAMP2, HMMR, SLC22A4, GATA2, PBK, RRM2, CDH1, GRK5, SLPI, STYK1, IL33R, LAMP3, CAT, KLF9, ABCA4, UBE2C, ACE, PPP1R14A, CRTAM, PIP5K1B, ZFP36, KLF2, SLC5A9, BMPR2, CCNE2, AMY1A, ADRA1A, AQP9, FGF7, SFTPD, CHST9, CCNB1, SNCA, PDPN, KIF14, ITGA1, CCL23, DOK5, CES1, SLIT2, CCN2, AKT3, FUT3, PRKCH, RRAS, F2RL1, GDF10, NPR1, AADAC, ARHGEF4, CRYAB, SOX9, CX3CR1, CCL21, TLR8, GADD45B, ABCG2, ANXA1, NELL1, PDE2A, TEK, AREG, NPNT, RAB11FIP1, SERPIND1, CXCL3, MMP9, DEPTOR, LYVE1, CAV1, SPTBN1, MAP3K8, NAMPT, HKDC1, PTTG1, LEPR, FAS, FGFR4, DUSP1, RORA, EDNRB, NTRK2, CAV2, PHLDA2, TGFBR2, CDKN2A, FYN, PLCE1, MYOC, TGFBR3, SPTBN2, RASSF2, KDR, BTG2, VCAN, KISS1R, IRF1, NR4A1, KLF4, NOS1, CDKN2B, BMP6, MELK, PROK2, SHC3, ETS1, GALNT6, ATP1A2, TNFAIP3, SRGN, GALNT7, ST6GALNAC1, ARSL, ZEB2, CHEK1, NR4A2, RGCC, ABCB1, SELP, GPC3, FA2H, PLA1A, CCL2, PPP1R16B, ADAMTS1, PDE4B, EDN1, AMY1B, STK39, SOX2, PTGIS, PDE8B, FUT2, PPARGC1A, CLEC4E, BIRC5, TIE1, RAMP3, GCNT3, SLCO2A1, CD36, BMPER, LRRC32, PTGS2, CXCR2, SULF1, SCGB1A1, IRAK3, TFF1, NDRG2, CXCL12, CFP, ABLIM3, SCD5, FGR, FUT9, SFRP2, TTK, ATF3, S1PR1, ACADL, SORD, SOX17, PRKCB, FGF2, DCLK1, CDC20, IL6, CLU, ABCA3, BUB1, EFEMP1, ALDH1A1, SH2D3C, SOCS2, CD55, FRY, NPY1R, FOS, CSF3, MSR1, WFS1, DEFA3, PPP1R15A, XDH, SMAD6, CA2, PAK6, HBEGF, SDC1, SERPING1, FPR1, CPA3, PLA2G1B, MKI67, NME1, TESC, BMP2, EGFR, BUB1B, MASP1, AURKA, KL, RGS2, GREM1, ICAM1, FPR2, NEK2, HEY1, TK1, GZMB, NDRG4, LATS2, CDK1, ARRB1, SELE, SMAD9, PPARG, FUT8, MME, THY1, SLC6A4, UGT8, EGLN3, NKD1, AGTR1, FRK, RECK, GATA6, CXCL5, NT5E, S100A12, ENO1, SFTPB, HSD17B6, CEACAM1, PRELP, PTGER4, GNG2, S100A9, JUND, FAXDC2, FBLN1, GALNT3, PDE5A, LRRK2, S100A8, SPINK5, CBFA2T3, EGR1, C5AR1, CPB2, DAPK2, PGM2L1, PPAT, THBD, BNIP2, KLB, PLCB4, PRKCE, GALE, MUC20, CRIM1, PDE3B, IL1B, ID1, RDX, SRD5A3, ECT2, ACACB, CDKN3, RARRES2, C1GALT1, ACE2, GDF15, GHR, DLC1, GNG11, BMP5, BCHE, SFN, EZH2, TCF21, CX3CL1, MYC, TIMP3, FOSB, CCNA2, FABP4, FANCI

Column: TCA-10-715-s008.xlsx-sheet1-Table_S6_The_508_selected_metabolic_related_DEGs_for_gene_co-expression_analysis
Caption: 106 metabolically related GO entries (Table S5) to obtain 508 metabolically related DEGs (Table **S6**)  Table S6. The 508 selected metabolic‐related differentially expressed genes (DEGs) for gene co‐expression analysis  Click here for additional data file
Genes (50): APOLD1, AGTR2, AQP9, ARHGEF4, ACKR3, ATF3, ADAMTS1, ADM, BMPR2, ATP1A2, AGTR1, AREG, AGER, ACACB, ANXA1, ACVRL1, AADAC, ABCB1, BMP2, ABLIM1, ABCA9, AQP1, ADRA1A, BMP5, ABCA8, BMPER, AQP4, ANXA3, ABLIM3, ANGPT1, ALDH1A1, ACE, BCHE, ADARB1, ABCA6, APOL3, ANXA8, ANOS1, ANXA8L1, ACADL, ABCG2, ADRB2, BMP6, ARHGAP6, AKT3, ABCA3, ABHD6, ALOX5, ARRB1, ALOX5AP

Column: TCA-10-715-s008.xlsx-sheet1-Unnamed_1
Genes (50): C5AR1, C8orf88, CATSPERD, CX3CR1, BTG2, CCBE1, CD36, CXCL3, CXCL12, CRIM1, CDKN1C, CSF2RB, CES1, COL4A3, CLEC3B, CDKN2B, CST6, CRTAM, C7, CA2, CD274, CADM1, CX3CL1, ECRG4, CPB2, CAMK2N1, CD55, CPA3, CDO1, CXCL2, CARD16, CALCRL, CAV1, CH25H, CLEC4E, CRYAB, CBFA2T3, CCL2, CCL14, CAT, BNIP2, CSF3, CCL4, CCL21, CLU, CHST9, CCL23, CCN2, CAV2, CFP

Column: TCA-10-715-s008.xlsx-sheet1-Unnamed_2
Genes (50): DEFA1B, EGR1, FBLN1, FGFR4, GBP1, CXCR2, GDF10, GATA6, DEFA1, CCN1, EIF1, FOS, FYN, FZD4, ECSCR, FABP4, GADD45B, FGF2, GATA2, DEFA3, ETS1, FGR, CXCL5, FAS, GNG11, DNAJC15, FCN1, FGF7, GMFG, ALKAL2, FPR2, EIF4E3, EDN1, FRY, EDNRB, ERG, EFEMP1, DUSP1, GHR, DLC1, FLRT3, FOSB, EMP2, FAR2, FPR1, DAPK2, GLIPR2, FKBP1B, GNG2, FAXDC2

Column: TCA-10-715-s008.xlsx-sheet1-Unnamed_3
Genes (50): ITGA1, IFT57, KLF9, IL6, IL1R2, KCNJ8, ICAM1, LRRC32, LYVE1, LOC102724428, IL33R, HYAL1, HBEGF, ITIH5, KLB, IL33, GPC3, LILRB2, GZMH, GPR65, IL1B, GPRC5A, KLF4, LTBP4, KDR, ITLN1, GRK5, HPGD, GPIHBP1, KLF2, KANK2, IRF1, ITM2A, LPL, GZMB, KLF6, KL, JUND, JUNB, HEY1, HSD17B6, IRAK3, LRRK2, LEPR, ID3, HACD1, LAMP3, ID1, LDLR, LATS2

Column: TCA-10-715-s008.xlsx-sheet1-Unnamed_4
Genes (50): PDE5A, NDRG2, PDE4B, PDK4, PLCXD3, NPR3, PDE3B, NKD1, PLA2G1B, PDE2A, PIP5K1B, OGN, MAOB, NDRG4, PAQR5, NPNT, MAP3K8, MSR1, MYADM, NLRC4, NR4A1, P2RY1, PEAK1, PKIG, NTRK2, MASP1, PLPP3, PDPN, PLCL1, NR4A2, OSR1, PDE8B, NEK5, NOS1, MYOC, PLA1A, PID1, PCOLCE2, MME, NPY1R, PLCE1, MYC, NDNF, PECAM1, NPR1, NR4A3, PLCB4, NAMPT, NEDD4L, PGAP1

Column: TCA-10-715-s008.xlsx-sheet1-Unnamed_5
Genes (50): SCGB1A1, RAMP2, S100A12, S100A8, RECK, RNF144B, PPBP, PRKCE, RDX, RRAS, RARRES2, ROR1, PROS1, PRELP, RAB11FIP1, RAB23, PPP1R14A, QKI, S1PR1, PPP1R15A, RGCC, PTGDS, PPARGC1A, RGS2, RBMS3, PPARG, SELP, PRKCB, SECISBP2L, RBP4, RASSF2, PROK2, SERPING1, SASH1, RNF125, S100A9, PTGER4, RAP1A, SERPINA3, RORA, PTGS2, PPP1R16B, PPM1F, SAMD4A, PRKCH, SELE, PTGIS, RAMP3, SCD5, PPARGC1B

Column: TCA-10-715-s008.xlsx-sheet1-Unnamed_6
Genes (50): SPOCK2, SRGN, SLIT3, SIK2, SFTPB, SIK1, SPTBN1, SNX1, SOCS2, ST6GALNAC3, TNXB, SLC6A4, SNRK, SORBS1, SH2D3C, ST6GALNAC5, SMAD9, VAPA, TLR4, TCF21, SSTR1, SLC5A9, SLCO2A1, SLPI, TLR8, SFTPD, TIMP3, SLIT2, TNFRSF10D, SMAD6, SHANK3, SH3BP5, THBD, SLC2A14, SHC3, TNFAIP3, SPX, SOX17, TEK, TGFBR3, TGFBR2, SFTPA1, SLC22A4, TRPC6, WASF3, SOX7, TIE1, SLC2A3, TTN, SNCA

Column: TCA-10-715-s008.xlsx-sheet1-Unnamed_7
Genes (50): BIRC5, BUB1, CDH1, CDK1, AMY2B, AMY1C, ARSL, CDC6, C1GALT1, ECT2, AMY2A, BACE2, ZEB2, CDKN3, AKR1B10, CRLF1, EGF, BUB1B, DPY19L1, ABCA4, CFB, CCNB1, ADAMTS12, CDKN2A, CST1, CHEK1, CEACAM1, CIT, CCNE2, DEPTOR, CCNA2, ECM1, DERL3, WFS1, ACE2, ATP10B, AURKA, CST2, CDC20, DIO2, DCLK1, AK4, AMY1A, DOK5, ZFP36, CST4, AMY1B, CEMIP, CD24, ZNF366

Column: TCA-10-715-s008.xlsx-sheet1-Unnamed_8
Genes (50): GALE, GALNT7, IQGAP3, NME1, GPR37, FIGNL1, GCNT3, FRK, HS6ST2, FANCI, EGLN3, ENC1, GFRA3, FUT8, LRRC15, HMGA2, MUC20, FUT3, IGFBP3, GMDS, GALNT6, FA2H, NLN, MUC5B, F2RL1, KISS1R, HKDC1, NEK2, GALNT3, FUT9, GLB1L2, HMMR, KIF14, ENO1, MKI67, GPR87, GLB1L3, FOXM1, GREM1, MAD2L1, KCNN4, MELK, NELL1, GDF15, MMP9, IGF2BP3, FUT2, EZH2, EGFR, GFPT1

Column: TCA-10-715-s008.xlsx-sheet1-Unnamed_9
Genes (50): STYK1, PAICS, SRD5A3, TESC, PCSK1N, SPINK5, TTK, PPAT, SPTBN2, SDC1, SFN, STK39, PTTG1, NT5E, SOX9, TK1, PBK, SERPIND1, SLC2A5, SORD, SUSD4, SGPP2, PGM2L1, SPINK1, SMPDL3B, SOX2, PKIB, PDK1, RRM2, SBK1, SFRP2, SLC2A1, PLPP2, PROM2, SULT1C2, STK31, PAK6, SULF1, PCP4, SOX4, PHLDA2, THY1, TYMS, SLC5A3, PDIK1L, TFF1, TPX2, PRDX4, SERINC2, ST6GALNAC1

Column: TCA-10-715-s008.xlsx-sheet1-Unnamed_10
Genes (8): VCAN, XDH, UNC5CL, UBE2C, WFDC2, UQCC2, UHRF1, UGT8

Column: TCA-10-715-s003.xlsx-sheet1-Table_S1_Finally_identified_DEGs_of_E-GEOD-19804_dataset_by_R_software
Caption: were identified after analyses of E‐GEOD‐19804, including 976 downregulated and 478 upregulated genes (Table **S1**)  Table S1. Finally identified differentially expressed genes (DEGs) of E‐GEOD‐19804 dataset by R software  Click here for additional data file
Genes (919): SNX1, ID4, SCAI, NPY1R, ETS1, ZNF385B, STON1, P2RY14, CFL2, FGF2, AMOTL1, SIK2, LIFR, S100A9, THBD, FAM107A, ACE, EDNRB, LSAMP, DOCK11, DENND3, GIMAP5, ITLN1, THSD7A, IL33R, LGALSL, VSIR, LIN7A, NFKBIZ, NDRG4, CDO1, DEPP1, DACH1, IFT57, CST6, RUNX1T1, ZC3H12C, ITGA8, EOGT, ARHGEF10, RIPOR2, ADM, DNAH12, SHROOM4, TMTC1, SFTPB, CLEC3B, C1orf115, FBLN1, CRTAC1, DPT, BTG2, OSGIN2, SSTR1, RAP1A, ARHGAP29, IFRD1, LPL, PECAM1, ADGRE5, TIE1, PPFIBP1, AKAP14, HIF3A, TPSB2, IRF1, KLRD1, NEK5, CLDN18, JUND, PCOLCE2, ATF3, MS4A15, KL, GKN2, ADAMTS1, CH25H, WFS1, PEAR1, ITIH5, FGR, TPSAB1, CALCRL, CFP, ASPA, F8, FAM162B, JAM3, COL6A6, ARGLU1, ACKR4, ERICH3, RBP4, S100A10, DPYSL2, SGCG, DNAI4, PHACTR1, CX3CR1, MCOLN3, SRGAP2B, TUBB6, GDF10, PID1, HSPB6, FOXF1, PLPP3, FAM43A, VEPH1, COL6A5, HSPA12B, CLU, FPR1, MORN5, CAPSL, VAPA, CYBRD1, CPB2, LDLR, SGCE, SEMA3B, LRRFIP1, PRDM11, SERPING1, SNCA, SOX5, PRG4, ACTR3, RDX, CLIC5, LEPR, S100A3, ARHGEF15, GIMAP7, LRRC32, AQP4, VGLL3, ZBTB16, RNF182, AHNAK, DNASE1L3, CHRDL1, NPNT, THSD1, AADAC, FXYD1, FCN1, OTUD1, SUSD2, SLIT3, NDRG2, TMOD1, DLL1, CCN5, RASL12, MYZAP, RCAN1, HBA1, CCDC141, ATP1A2, NOS1, ANKRD29, ICAM1, TNFAIP3, PRF1, IL7R, ITPRIP, MFAP4, IQCJ-SCHIP1, PDE1C, FAT3, ANXA3, COBL, GPM6B, MAOB, KLF4, GRK5, CDKN2B, LRRN3, DIPK2B, SETBP1, SEMA3E, ANXA1, NLRC4, FOS, PRELP, DZIP1, SOCS2, RORA, SPRYD7, MYL9, PTPN21, SLC6A14, NEDD9, DYNC1I2, AGTPBP1, CHST9, CLEC12A, RFLNB, FMO2, ICAM2, NR4A1, KANK3, SEMA5A, DNAJC15, LYVE1, GJA5, SLIT2, SPARCL1, LTBP4, MYH10, FILIP1, KCNJ8, CXCR2, TMEM204, NEDD4L, CA4, GIPC2, IL18R1, ROR1, GZMH, ABCB1, OGN, TTC28, SLC2A3, ZNF366, CAB39L, CDH19, PHEX, TSPAN7, HOATZ, EMP2, GMFG, ARHGAP6, SERTM1, FHL5, GALNT18, EIF4E3, GIMAP1-GIMAP5, SEMA3G, H3-3B, FMO3, ADH1B, HACD1, PPBP, MCC, FRMD3, PDE3B, EMCN, NFASC, IRAK3, ADGRE1, TMSB15A, ELAPOR2, ZNF423, CSF3R, PAPSS2, SCD5, PPP1R14A, CATSPERD, PKHD1L1, CDKN1C, GPX3, ZBED2, RFX2, ADARB1, LDB2, CYRIA, ITGA1, PCDH17, PLCL1, CXCL3, MNDA, ROPN1L, ECM2, BTNL9, CACNA2D2, ADGRD1, ADAMTS8, MAP2, EXOSC7, RSPO3, CA2, CORO2B, PRKCE, CCDC102B, MUSTN1, SLC22A4, BNIP2, MSRB3, KCNMB4, HBEGF, TACC1, RAB11A, GIMAP1, FGD5, SAMD4A, KLF2, CD300LG, SCGB1A1, FEZ1, TOX2, MPDZ, NXF3, PROK2, SCHIP1, C1orf162, DEFA1, APOBEC3A_B, RHOJ, PLAC8, JADE1, CGNL1, TCEAL7, ACKR1, HECW2, CCDC68, EML1, APOL3, ARAP3, ARHGEF4, DEFA1B, SYNM, KLF9, DUSP1, SLC19A3, MYH11, SNTN, BCHE, SMAD9, CCN2, KLF13, RAMP2, RCSD1, LATS2, RAB23, APOLD1, PCYOX1, P2RY13, TIMP3, RSPO2, CLEC2B, KLF6, PREX2, SYNPO2, SH3GL2, FRAS1, PLCE1, CCDC85A, NRN1, LOC102723382, EYA4, WIF1, CCL23, ACKR3, FIBIN, GZMA, TNXB, SERPINA3, ADRB2, CES1, SH2D1B, TSPAN12, SOSTDC1, CCM2L, FERMT2, FAM216B, FCGR3A, FXYD6, MICU3, MYRF, TPPP3, CFD, TINCR, ABCA8, CSF2RB, RRAS, CNKSR2, GPR65, CAV1, C14orf132, DCC, RERG, CXCL5, SPART, MS4A7, ITGAL, HCAR3, SFTPD, PDLIM2, NR4A3, SIRPB1, ACVRL1, KLB, PPP1R15A, KRT4, HIGD1B, SIK1, HPGD, EBF1, CASKIN2, SORBS1, C9orf72, GATA2, QKI, ALDH1A1, TPPP, GIMAP8, SPX, LOC102724428, SOX7, FAXDC2, DES, SCARA3, CCL2, EMP1, AGER, RGCC, ECSCR, AGTR2, GABARAPL1, CLC, NEGR1, TUBB1, PKNOX2, CSRNP1, ECRG4, ANXA8, CARD16, RARRES2, C8orf88, TMEM100, MTURN, STARD13, HMGCLL1, S1PR1, DPEP2, SPTBN1, NOTCH4, COX4I2, PLCB4, PGAP1, SCEL, JCAD, MYC, CLDN11, B3GALNT1, IL1B, HBA2, MTARC2, IL17D, SBSPON, FGF7, PDE2A, DST, MYADM, TBX5, CCL14, PHLDB2, TRPC6, ANGPT1, PLEKHH2, CD160, AFAP1L1, UACA, NAP1L5, CELF2, ZFP36, PEG10, SLC5A9, CSF3, ACACB, MFAP3L, STIMATE-MUSTN1, GADD45B, PEBP4, ST6GALNAC3, MARCO, SCNN1G, ARAP2, ACSS3, MAMDC2, CD93, SRGN, SELE, GLIPR2, MS4A2, FZD4, SCN7A, SELP, SLC14A1, MSR1, GPC3, EPB41L2, BMP2, CD69, ARL13B, MASP1, LMCD1, GZMB, KCNT2, PTX3, PODXL, BCL6B, DUOX1, PADI4, ABHD6, CLEC1A, SH3GL3, SLC16A6, CNRIP1, LIMS2, COX7A1, ALOX5, PAQR5, NEXN, SEMA6D, ESAM, CD52, IL33, DNAJB4, CCDC50, PRKCH, CPA3, JUNB, ID3, TNFRSF10D, GNG2, AFF3, FGFR4, SLC39A8, PDZD2, MAFF, MME, GPM6A, ITM2A, CEBPD, FAM13C, GJA4, PDPN, PALMD, DOK6, AREG, RETREG1, OSCAR, RAB8B, ANXA8L1, ART4, PTPRD, BCL2A1, SFTPA1, COL4A3, GIMAP4, PPP1R16B, RGS13, ABCA9, LAMA4, ZNF331, FBLN5, FKBP1B, LILRA2, NES, HLF, DLC1, RADX, SPOCK2, ANGPTL1, KLK11, ERG, ARC, HSPB8, ELMO1, PTGDS, CAVIN2, TRHDE, HSD17B6, ADRB1, OSR1, PDE8B, ST6GALNAC5, ADAMTSL3, SLC6A4, TMEM139, CD55, TMEM178A, UPK3B, RECK, CDH5, CBX7, SEMA6A, AQP1, AOC3, SASH1, AKT3, FAS, SECISBP2L, SH3BP5, IGSF10, CD274, ALKAL2, EPB41L5, ABLIM3, CCDC69, CPED1, ABI3BP, SVEP1, GNLY, CAT, GPIHBP1, MGAM, ADGRL4, OLFML1, CRYAB, ZEB2, NKD1, CCBE1, SELENOP, DKK2, ZEB1, PTGIS, BMP5, FOSB, PPARGC1A, VSIG4, GPR146, RAMP3, SHC3, FPR2, LGI3, ADIRF, CLEC4E, TMT1A, BMPR2, WWC2, TBX2, PILRA, ADGRL3, COL13A1, KANK2, ATOH8, SYNE3, PLA2G1B, NR4A2, TTLL7, DENND2A, DOCK4, LRRC46, BAALC, KLK10, TJP2, HEY1, CA3, PRICKLE2, FAR2, PGAP4, NTNG1, MT1M, TTN, SNRK, RASSF8, PREX1, CLDN5, RGS2, TEK, SLC46A2, AGTR1, NTN4, SPIDR, MEIS1, CFAP43, PLA1A, ADTRP, EIF1, BEX1, OTULINL, ABCG2, C11orf96, LRCH2, CBFA2T3, C7, CIMIP1, TGFBR3, TMCC3, MAP3K8, EPB41L3, P3H2, PROS1, SCGB3A2, SAMD5, TNS1, VNN2, AIF1L, OLR1, MCEMP1, SRPX, C1orf21, GYPC, P2RY1, NPR1, TENT5B, S100A12, PGC, USP53, PDE5A, PTPRM, GFOD1, PPARG, FYN, PDLIM3, C5AR1, TNNC1, DPP6, LHFPL6, LRRK2, PTPRB, VIPR1, SLPI, FCN3, CLEC14A, ANOS1, TMEM88, EGR3, LILRB2, GLDN, PRKCB, KLRB1, MCAM, LAMA3, ZBBX, RTKN2, MYO5B, PDE4B, HHIP, S100A4, CFLAR, ABCA6, KCNK3, PKIG, RAI2, MMRN2, FAM167A, GBP4, GRIA1, ADAMTS15, SMAD6, TBX3, HOXA5, BDNF, CNTN6, SYNE1, RASSF2, RNF144B, CAV2, CXCL12, HEG1, LRRC70, TAL1, CADM1, INMT, EFEMP1, ADAMTS9, MMP19, ALOX5AP, PGM5, SCARA5, FHL1, REEP1, SPMIP6, SOCS3, IL6, ADGRL2, ABCA3, ID1, HBG2, G0S2, BMP6, FYB2, SLCO2A1, KCNAB1, TMEM47, GIMAP6, ABLIM1, NEBL, TSPAN18, SPAG6, PPM1F, NHSL1, PLAC9, LMO7, PCDH9, TCF21, GNG11, RAPGEF4, CDHR3, C1QTNF7, CLIC3, ACADL, SFTPA2, GUCY1A2, NTRK2, CAVIN1, PLLP, NPR3, KLRC3, EPAS1, CCL21, PPARGC1B, JAM2, DYNLRB2, CHI3L2, STX11, CYYR1, PTGER4, SOX17, RBMS3, MSX1, ADRA1A, KCNJ15, CD36, PLCXD3, SH2D3C, LIMCH1, SYNC, SHANK3, CRTAM, MYCT1, PHACTR2, ADAMTSL4, TLR8, PEAK1, ARRB1, MAL, PALM2AKAP2, CCL4, MFNG, PDK4, NOSTRIN, IL1R2, STXBP6, CXCL2, RASIP1, RBMS2, ARHGAP31, FGFBP2, ROBO2, MSLN, ARHGEF26, PIP5K1B, FLRT3, GRAMD2A, S100A8, FCGR3B, LAMP3, SLC1A1, CRIM1, GPRC5A, CRISPLD2, EGR1, BMPER, RTN1, AKAP12, VWF, ADGRB3, TCEAL2, TXNL1, CX3CL1, GATA6, TARP, NKG7, MYOC, RGS18, NDNF, PTGS2, KIAA0040, TGFBR2, RXFP1, FLI1, ADGRG6, VWA3B, RND3, WASF3, LMO2, HYAL1, AQP9, ROBO4, CAMK2N1, EDN1, KDR, PMP22, CYP4B1, OMG, AOX1, NAMPT, WNT2B, DIXDC1, CCN1, HBB, RAB11FIP1, NFIL3, FRY, CTNNAL1, SFTPC, DAPK2, RNF125, GHR, SCN4B, TM6SF1, DEFA3, KLRF1, ENTREP1, FABP4, NCKAP5, TLR4, ANK2, CMTM2, RHOB, IL18RAP, MMRN1, GBP1

Column: TCA-10-715-s003.xlsx-sheet1-Unnamed_3
Genes (438): KRT80, MAP7D2, CENPF, PTTG1, TMEM45B, GFPT1, PCLAF, SBK1, MMP12, VSIG1, DEPDC1B, SGPP2, GPR160, CDCA3, ORC6, EPHX3, HOOK1, TNPO1, TPX2, GALNT3, ECT2, PRR11, CXCL14, IGFBP3, SHCBP1, UBE2C, MCM4, CCNB1, FUT3, TDO2, SPINK5, MMP11, BACE2, E2F8, CENPK, HMGA2, HOXA10, HABP2, LGR4, UNC5CL, SFXN1, GDF15, WDR72, CENPU, CEACAM1, MESP1, CST2, PLOD2, CREB3L4, P3H4, LEMD1, PCP4L1, IGK, GPR37, DSP, CDCA7, TESC, PLPP4, MUC20, DPY19L1, TMPRSS4, TENM4, PGM2L1, CFB, S100A2, PAICS, PRC1, CST4, COL1A2, GLB1L3, SLC2A1, STK31, RUNX2, PHLDA2, SRD5A1, GSDMB, BUB1B, BCL2L15, NCAPG, BRIP1, CT83, CTHRC1, CIT, LAD1, C1GALT1, FHL2, AZGP1, KIF20A, CDC6, PSAT1, SULF1, CKMT1A, EGLN3, MACC1, ZNF750, CENPA, RAP1GAP, HKDC1, DERL3, CDH3, KCNN4, MANEAL, MFAP2, FARP1, CAPN8, CLDN3, SUSD4, NELL1, UHRF1, MELK, DIO1, FUT2, SLC16A7, HMGB3, SLC7A11, TFF1, PLPP2, MSI2, PSPH, CD1A, FANCI, THBS2, FERMT1, BIK, AK4, BZW2, GPT2, FDCSP, RASEF, PLPP5, TOP2A, KIF15, PRDX4, IGFL2, SUGCT, BLACAT1, PCDH7, CILP2, MUC5B, STK39, GGCT, SMPDL3B, UQCC2, DNAH14, OCIAD2, TYMS, TMIGD3, NT5E, DCLK1, SLC67A1, CEACAM5, CCNE2, STYK1, EFNA4, ENPP3, RMI2, CRYM, FRMD5, PDIK1L, LAPTM4B, PAK6, SLC39A11, CFAP251, DEPDC7, POU2AF1, PCP4, AMY1C, FKBP11, ANLN, GCNT3, TPBG, FRK, CDKN2A, CLDN2, STIL, TCN1, AMY2A, SPDEF, RRM2, ST14, SOX9, CCDC34, TOX3, TSPAN6, XDH, GRTP1, JPT1, TMPRSS11E, GRB14, KIF26B, AGR2, SLC5A3, LGSN, COXFA4L3, SEZ6L2, NUP62CL, ST6GALNAC1, BIRC5, CRLF1, ERO1A, SFRP2, SLC1A4, FBXO32, SPINK1, KRT6A, GALNT6, TTK, DEPTOR, CEP55, NMU, BUB1, SFRP4, ADORA3, ATP10B, GLB1L2, TLCD1, SLFN13, ARHGEF19, ALDH18A1, SOX4, SPAG4, COL8A2, FUT9, SIX1, NLN, TRIM2, UBE2T, DEPDC1, SORD, XPR1, STEAP3, SRPX2, C2CD4A, KRT15, CLIC6, BLNK, THY1, RGS17, CKMT1B, SPP1, NDC80, KCNK5, TNC, EHF, FOXM1, ENC1, MCM2, CXCL13, PAFAH1B3, HMMR, COL3A1, ANP32E, SLC50A1, AOC1, PKIB, TMEM177, LRRC31, GREM1, ECM1, COMP, ABCA4, GFRA3, INAVA, C1orf53, PLEK2, TMED3, PBK, AMY1A, SRD5A3, MXRA5, GINS1, SACK1A, DLGAP5, PLAU, COL5A1, CRABP2, HOXB7, AMY2B, PROM2, ANKRD22, H2BC5, SOX2, PDIA4, GPR87, DOK5, AURKA, CEMIP, UGT2B15, ADAMDEC1, CCN4, CDC20, ADAM12, ENTPD3, MND1, ABCA12, EEF1A2, EGF, SMIM22, MMP13, SLC2A5, CST1, VMP1, UGT8, CHEK1, LCN2, FAM199X, IBSP, ITGBL1, IGLL5, AKR1B10, LRIG3, KIF14, ZCWPW2, NGEF, MKI67, FAP, ARSL, PNMA8A, EGFR, EZH2, EPCAM, PTGFRN, FUT8, KDELR3, KIF2C, FEN1, LGALS4, WFDC2, TUBB2B, TK1, KDELR2, NQO1, CDKN3, SIX4, TMT1B, KIF4A, PPAT, SERINC2, HS6ST2, RHBDL2, ASPM, FIGNL1, IQGAP3, PCSK1N, ADAM28, MMP7, PYCR1, ACE2, DPP4, GPX8, CLTRN, FNDC1, CCNA2, VCAN, SULT1C2, TOP6BL, CDK1, SFN, CD24, TFAP2A, CP, CTTN, MAD2L1, GINS2, LSR, SLC44A5, PDK1, GMNN, LAMP5, ZWINT, ENO1, AMACR, KISS1R, GPX2, FAXC, BCL11A, ACAD8, CILP, ADGRF1, NHS, SERPIND1, F2RL1, TXNDC17, CEP15, SDC1, NICOL1, CLEC5A, GMDS, GALE, TRIM59, IGF2BP3, BAIAP2L1, MMP1, GOLM1, SLC1A7, SMIM31, CLDN1, COL5A2, NUF2, DIO2, TM4SF4, CCNB2, ITGA11, CDH1, XAGE1B, IGSF9, GJB2, KNL1, SCG5, AMY1B, MMP9, SLC35F2, KCNK1, ABCC3, NME1, ETV4, ADAMTS12, MDK, COL11A1, RCC1, NUSAP1, GTSE1, TDRKH, COL1A1, NEK2, LRRC15, DNAJC12, FCGBP, TMEM106B, KIF11, MB, SPTBN2, TMC5, FA2H, GALNT7, CD207, MMP10, COL10A1
